Paper: PMC10774344
Gene lists read by software from the paper's tables and supplementary files (Rummagene). Names were converted to human gene symbols, whatever the organism studied; row order is not kept.

Column: 41598_2024_Article_51359.nxml--F
Caption: utilized 60 search agents, each limited to a maximum of 500 iterations. Tables 6, **7**  Results of different algorithms on multi-model functionsAveF8F9F10F11F12F13
Genes (5): F8 F12 F11 F10 F9

Column: 41598_2024_Article_51359.nxml--Function
Caption: utilized 60 search agents, each limited to a maximum of 500 iterations. Tables 6, **7**  Results of different algorithms on multi-model functionsAveF8F9F10F11F12F13
Genes (7): F2 F7 F3 ATP5PF F8 F5 F9
